Source: Rummagene, which extracts columns of genes from supplementary tables. Genes are given as human symbols even where the study used another organism, and not in the table's order.

Genes (69): HLTF GTF2A1 KLF11 HSF2 GTF2H2C_2 GTF2I GTF3C1 HOXC9 KLF17 FOXS1 LMX1A HOXB5 HOXD10 KLF4 FOXQ1 HOXA11 HOXA3 FOXP2 GTF2H1 HOXC10 GTF2E1 GTF2B HOXC12 KLF7 KLF13 KLF5 GABPB2 HOXB4 HOXB6 HOXB8 KLF3 GATA1 LMX1B HOXD12 HSFX1 HOXA1 HOXD3 FOXO4 HBP1 HOXD8 KLF15 HOXB2 HOXD1 HOXB7 HOXA6 MTF2 GTF3C5 HOXD13 HOXA4 KLF9 HSFY2 KLF16 HSF1 MYB GTF3C3 HOXA5 HOXC8 KLF12 KLF1 FOXP1 HOXC11 GTF2F1 GTF3C2 HOXC6 KLF14 HOXB9 MAZ HOXB3 HOXA10
Column: 813067.f1.pdf-1-FOXO3
Caption: There are eight supplemental files gathered to be the additional file 1. We collected the Venn diagram figures and their corresponding gene pools to form the unique table. It consists of supplemental files 1-4. The major results of survival analyses are listed in supplemental file 5. We have gathered the key results of the network analyses in supplemental file 6. It includes the clinical relevant gene profiling, the biochemical profiling and the partially validated results of the network analysis. We put the ANOVA test results of a few important transcriptions factors for showing their clinical impacts in supplemental file 7. The gene expression patterns of the 41-gene signature in two subtypes of ER(+) IDCs and 181 IDCs are shown in supplemental file 8  Click here for additional data file

Genes (71): SNAI1 NFYB SMAD2 RARG POU2F2 NR4A2 REST POU2F1 NR0B2 PAX4 MYC MYT1 SMAD9 POU3F1 SNAI2 SHOX RXRB SOX1 NR2E3 NR3C1 RORB SMAD3 SMAD1 OLIG1 SOX12 RARA NR2F1 NFYC NR2C2 NR2C1 SMAD5 NKX2-5 SOX10 NFX1 RUNX1 SOX11 PTF1A MYBL2 PGR SALL1 SMAD4 NFIC NR5A1 RUNX2 NFIX POU6F2 RXRA NR4A3 SOX18 MYCN RARB POU5F2 POU3F2 NFYA RORC NR5A2 NRF1 SMAD6 NANOG NR2E1 POU4F2 NR2F2 RUNX3 POU4F3 SALL2 OLIG3 OLIG2 SOX21 POU3F4 NR6A1 NR2F6
Column: 813067.f1.pdf-2-MYBL1

Genes (72): TFE3 AADACL2 TFAP2B A1CF STAT2 SOX5 SREBF2 SP5 AAAS SP4 TFAP2C USF2 TFCP2L1 UBTF AADACL4 VDR ABCA7 LMTK1 ABCA8 SRF SOX9 AACS STAT5B ABCA10 TFCP2 TFDP3 TFB2M AARS1 XBP1 TFEB STAT4 TCF3 TFB1M AAMP TCF12 ABCA5 NCEH1 TCF25 SOX6 TFDP1 ABCB7 A4GALT SP1 AADAC ABCA12 RBFOX1 AASS SREBF1 ABCB8 TCF7L1 TCFL5 ABCA9 SPIB ABCA6 TFAP4 SPDEF ABCA1 SP2 SOX7 ABCA4 ABCA3 AANAT AADAT AASDHPPT TCF19 TFEC TEAD1 ABAT TCF7L2 ABCB6 TCF4 TFDP2
Column: 813067.f1.pdf-3-SOX4

Genes (74): ABCC8 ABHD4 ABI3 ABHD14A ABCF3 ABHD10 ACAD10 ABCC6 ACOT11 ABHD1 ACOT2 ABLIM1 ACAA1 ABCF1 ABI3BP ABL2 ABHD2 ABCD3 ABCC10 ABHD8 ACADM ASIC5 ABTB2 ACP2 EPHX3 ABCF2 ACOT4 ACBD3 ABCD4 ACP5 ACMSD ACOX2 ACOX1 ACAD8 ABHD11 ACAN ACOT7 PXYLP1 ACE2 ACBD6 ACOT8 ACHE ABHD3 ABCC11 ACE ASIC2 ABCD2 ABCG4 ABI2 ACADSB ABCG2 ABCC9 ACOT9 ACAD11 ACO2 ACD EPHX4 ABCD1 ACBD5 ABHD12 ABLIM3 ACAP2 ACACB ACOXL ABL1 ABCC5 ACAP1 ACAP3 ACP3 ABTB1 ACIN1 ABHD13 ASIC1 ACP1
Column: 813067.f1.pdf-4-ABCB9

Genes (67): ADAMTSL3 ACTL6B ADAM30 ACSM1 ACTC1 ADAM28 ACTRT2 MAPDA ACSM5 ACVR2A ADAMTS16 ACSS3 ACTL7B ACSS2 ADAMTS19 ADAMTS1 ACTG1 ACY1 ADA ADAM17 ADAMTS20 ADAMTSL2 ADAM23 ACVR2B GCNA ADAMTS9 ACVRL1 ACTR3B ACSF3 ADAM7 ADAM8 ADAMTS2 ADAM9 ACTR8 ADAM2 ACSM2B ACTN1 ACTR1B ADAM15 ACSS1 ADAM18 ACTL8 ACVR1B ADAM19 ACSL5 ADAD1 ACYP2 ACSL4 ACTN4 ADAMTS13 ADAM33 ADAMTS7 ACTB ADAD2 ADAMTS4 ACTR1A ADAM22 ACSL6 ADAMTSL1 ADAMDEC1 ACSL1 ACY3 ACTA2 ADAM20 ACTN3 ADAMTS6 ACSBG1
Column: 813067.f1.pdf-5-ACRBP

Genes (63): ADIPOR2 ADARB2 ADAR ADAMTSL5 AEBP2 ADSL ADRB2 ADCYAP1R1 ADPRHL1 ADPRS AFG3L2 ADAMTSL4 ADCK5 ADCY4 ADM ADSS1 ADPRH AEBP1 ADCYAP1 ADI1 ADK ADH1B ADCY6 ADARB1 ADORA2B ADSS2 ADHFE1 ADORA3 ADAP1 ADH6 AFTPH ADORA1 TLE5 AFF3 AFP ADRA1B ADCY7 ADCK1 ADM2 AGA AGAP3 ADRA2B ADRA1D AFF4 ADNP PLIN2 ADRA2C ADPGK AGAP2 ADCY2 ADAP2 AFAP1L2 ADIPOR1 ADCY8 ADD1 ADO ADH5 ADH1A ADRM1 ADAT3 ADCY9 AEN ADNP2
Column: 813067.f1.pdf-6-ADAMTSL4

Genes (64): AKAP13 AGPS AKIRIN2 GPAT4 AGTR2 AIRE AKT1 AHR AKR1C8 AK5 AHI1 AIM2 AGPAT4 AGMAT AIDA AK7 AKAP7 AGTRAP AIF1L AKR1C1 AGR2 AKR1A1 AHCYL1 AGT AGTR1 AKR1D1 AKR1B10 AKR7A2 CRYBG2 AKT2 ETNPPL AIG1 AGFG1 AGBL2 AKR1E2 AKR1C3 AKAP11 AIFM3 AKR1B1 AGPAT3 AK1 AKAP9 AGTPBP1 AGR3 AHSA1 AKT1S1 AKAP8L AGGF1 AHCY AHNAK AIP AGBL5 AHSG AIF1 AGRP AKAP8 AKAP10 AKIRIN1 AGL AK3 AGFG2 AKR1C4 AKAP3 AGPAT2
Column: 813067.f1.pdf-7-AGBL1

Genes (66): ALAD AMMECR1L AMH ALDH6A1 ALOX15 ALKBH3 AMBP ALPP ALDH1A2 ALOX12B AMD1 ALDH3A2 AMIGO2 JAML ALDH4A1 ALKBH6 ALG3 ALDH1A3 ALDOB ALDH7A1 ALMS1 ALPK1 ALPG ALKBH1 AMOTL2 CARF ALOX12 ALDH3B1 ALDH9A1 AKT3 TMEM237 AMPD2 CATSPERT ALDOC ALOX5AP ALDOA ALKBH4 ALDH1L2 ALS2 ALG1 AMBRA1 ALG8 ALKBH7 ALCAM ALDH16A1 ALDH2 ALDH3B2 ALPK2 AMFR ALKBH5 ALDH1B1 ALX1 ALK ALG14 ALG12 ALB AMDHD1 AMACR AMDHD2 AKTIP ALPK3 AMOTL1 ALPL ALOX15B AMN AMIGO3
Column: 813067.f1.pdf-8-AKT2

Genes (65): ANP32E ANKRD60 ANGPTL7 AMT ANKRD35 ANKRD54 ANP32A ANLN ANO6 ANGPTL3 AMY2A ANKRD26 ANKRD28 ANAPC4 ANKRD13C ANGPT1 ANKRD13B ANKS6 ANKAR ANKRA2 ANKRD27 ANKRD11 ANGPTL4 ANTXR1 ANP32B ANKRD50 ANKRD10 ANAPC10 ANKMY1 ANAPC5 ANKRD49 ANKRD17 ANKRD18A AMTN ANKS1B ANGPTL2 ANKFY1 ANGPTL6 ANK1 ANKMY2 ANG ANKRD6 ANKRD30A ANKRD39 ANKRD9 ANKRD23 SOWAHC ANPEP ANK3 ANKRD46 ANKLE2 ANGEL2 ANKRD36B ANKRD12 ANKK1 ANKHD1 ANKEF1 ANKH ANAPC1 ANKHD1-EIF4EBP3 ANKRD7 ANKLE1 ANAPC2 ANKRD53 SLF1
Column: 813067.f1.pdf-9-AMPH

Genes (71): ANXA1 AOC3 APOL2 ZFAND4 APBB1 ANXA4 ANXA10 APOA5 ANXA3 KDM1A AP2B1 APCDD1 APOL5 APOBEC2 ANXA11 AP4M1 APOBEC3B ANXA9 APLP2 APOE APLN APOB AP1S3 APOC1 APOBEC3A AP1B1 APOA2 APOL3 APBA2 AP2M1 APIP AP1M1 APOH AP1G2 AP3B1 AP3S2 APOC3 APEX2 APOBEC3D AP3S1 AP2S1 APOBEC3F APCS APOBEC3G APBB3 ANXA2 AP3M1 AOAH APOL6 APEX1 AP3D1 APOA4 AP2A1 APOL4 APC AOC2 ANXA5 APBA3 APOBEC3C APBB1IP ANXA7 API5 APOBR APOC2 AP1S2 AOX1 APH1B AP1S1 APOL1 APBB2 APH1A
Column: 813067.f1.pdf-10-ANTXR2

Genes (74): ARHGEF19 ARHGAP29 NAA10 APOM ARGLU1 AQP5 ARHGAP15 ARHGAP19 ARHGAP22 ARID1A AQP7 ARHGAP17 NAA11 AQP11 AQR ARHGEF2 ARG1 ARFGAP3 ARID3A AQP1 ARHGAP4 ARID1B ARHGEF10L ARFGEF2 ARAP3 APOO AQP2 ARHGEF6 ARF3 ARID3B ARHGEF4 ARL11 ARID4A AREG ARHGAP25 ARHGEF5 APPBP2 ARHGEF12 APPL1 AQP9 ARF4 ARIH1 ARFGEF1 ARHGEF7 ARF6 ARID4B ARHGEF16 ARG2 ARFGAP1 ARHGEF3 ARHGAP10 APPL2 ARHGEF9 ARCN1 AQP3 APTX APRT ARHGAP30 ARAP1 ARHGAP9 ARHGDIA AQP10 ARF5 ARHGAP6 ARAF APP ARHGEF10 ARFGAP2 ARHGDIG ARHGAP27 ARID2 ARL1 ARHGAP21 ARHGEF1
Column: 813067.f1.pdf-11-APOLD1

Genes (67): ARMCX2 CLMP ARSG ARSF ARSA ODAD2 ARPC2 ASB4 ARSK ASB13 ARL6IP6 ARMCX6 ARRDC1 ARMCX1 ARPC4 ARMCX3 ARPP19 ASB3 ARL15 ARL14 ARL5B ARL4C SRRT ARRB2 ARMC2 ARNT2 ASAP1 ASAH1 ARL5A ARL2 ARVCF ARSB ARL3 ASB1 ARL8A ARL17A ASB16 ARL8B ARMCX5 ARPC5 ARMC7 ARPC1B ASAH2 ARMC3 ARSJ ARRDC2 MANF ARV1 ASAP3 BMAL1 ARL4D ART3 ARMC8 ARL2BP AS3MT ASB14 ARL6 ARL6IP5 ART5 ARMC1 ARMC9 ASB15 ART1 ARSL ASB10 ARL6IP4 ARPC5L
Column: 813067.f1.pdf-12-ARL13B

Genes (72): ASPHD1 ATG16L1 ASCL1 ATG5 ATF7IP2 ATP10A ASPHD2 ATL2 ATP13A1 ASTE1 ASPRV1 ASMT ASGR1 ATP1A1 ATP10B ATG16L2 ATP1A4 ASCL2 ASF1B ASH1L ASNSD1 ATP11C ATP12A ATG10 ASNS ATG4D ATP13A2 ATF7IP ASXL2 ATP13A4 ATP1A3 ATAD5 ATAD3B ATL3 ATE1 ATG4C ATG2B ATOH7 ASB6 ASB9 ASS1 ATN1 ASCC3 ASPSCR1 ASCL3 ASRGL1 ASGR2 ASL ATCAY ASCC2 ASB7 ATG4B ASTN2 ASTL ATOH1 ATAD1 ATP1A2 PRR15L ASPN ASF1A ATMIN ASIP ASB8 ASXL1 ATG9A ATL1 ATM GET3 ATAD3A ATG7 ATOH8 ATOX1
Column: 813067.f1.pdf-13-ASB5

Genes (71): AUH ATP7B ATP4A ATP2C1 ATP6V0D1 AVPR1B ATP5MC2 ATP7A DPH6 ATP6AP1 ATP6V1E1 ATP6V1D ATP2B1 ATXN7L1 AUTS2 ATP1B1 ATP2A2 AVIL AURKB AXL AVP ATP6V1C2 AXIN2 ATP5F1A AURKA ATP5PD ATP2B3 ATP6AP2 CSRNP1 ATP8B3 ATP5F1B ATP5F1D ATP6V1E2 ATP5MF AUP1 ATP2A1 ATP2C2 ATP9A ATP9B ATP6V1A ATP6V0A1 ATP1B2 ATR ATP5F1C ATXN1L AVEN ATP5MC3 ATXN10 ATP6V0E1 ATP6V1G1 CTU1 ATP6V0B ATP5IF1 ATP2A3 ATP2B2 ATXN7 ATXN2 ATP5F1E AVPR2 ATRX ATP1B3 DMAC2 ATP6V1B2 ATP5PB ATP5PF ATP6V1F AURKC ATP2B4 ATP8A1 ATXN2L ATP1B4
Column: 813067.f1.pdf-14-ATP1B1

Genes (63): B3GALT1 B4GALT2 B3GALT6 B3GALT2 BACE2 B3GNT6 BAG3 BBS5 B3GNT2 BANF1 ABHD16A B3GAT3 B4GALNT2 ADGRB2 B9D1 BAZ1B BAIAP2 BBS7 BARX1 BANK1 BAAT B3GNT3 BAD B3GNT5 BBS12 B3GNT7 BBS4 B3GAT1 AZI2 BANP BAK1 BAHCC1 BCAP29 BAIAP3 ADGRB3 BAZ2B BBC3 BAIAP2L2 B4GALT7 BAGE BAG1 BAG6 BAP1 B4GALNT1 BBS2 BBOX1 BCAM B3GNT4 BBX BBS9 BBS10 BARHL1 BAZ1A BAHD1 B3GNT9 BAALC BASP1 BAG2 BAIAP2L1 PRRC2C BACE1 BCAN BBS1
Column: 813067.f1.pdf-15-AZGP1

Genes (67): BIK BCL2L14 BCKDHA BIRC2 BICD2 BIVM BCHE BDH2 BCL2 BCL3 BDH1 BFSP2 BCAS1 BCL7C BID BCL2L12 BCAT2 BEST2 BCL7A BCL2L13 BEND5 BIRC5 BLCAP BCL2L1 BCL9 BICC1 BEX1 BET1 BHMT BEST3 BIN2 BEST1 BEX2 BHLHE22 BCL2L2 BEGAIN BCR BCAR1 BCAS3 BECN1 BIRC6 BCAR3 BCO2 BCL2A1 BIN1 BCKDK BEX4 BCAS4 BHLHA15 BCDIN3D BCL2L11 BET1L BEND7 BHMT2 BCAT1 BFAR BDKRB2 BCL11A BCCIP BCOR BCL6B BGN BCL6 BHLHE41 BEND6 BCL2L10 BCL7B
Column: 813067.f1.pdf-16-BCAP31

Genes (63): BPGM BOLL CELF5 BLVRA BMF BRSK2 BPIFC BNIP3L BLNK BSDC1 BMI1 BRI3 BMP15 BST2 CELF6 MPC1 BOC BRMS1 BNIP1 BMPR1A BMP8B BPI BRAF BRD4 BRWD1 BSCL2 BMPR1B BMP1 BPIFB2 BRPF3 SLX4 BRF1 BSG CELF4 BST1 BSN BLMH BRD8 BNC1 BOK BLVRB BRPF1 BMP4 BRD3 BRIP1 BRSK1 BRS3 BRCC3 BTBD1 BRWD3 BRD9 ABTB3 BTBD17 BLK BTAF1 BMP7 BLM BMS1 BMP8A BRCA1 BRI3BP BLZF1 BOP1
Column: 813067.f1.pdf-17-BLCAP

Genes (70): BTG3 TMEM258 CFAP300 SPMIP5 HIKESHI C11orf71 RNLS FRA10AC1 BYSL FAM204A C11orf58 BUB1 C11orf52 MCMBP TMEM254 BTG4 UCMA C11orf21 JHY LRMDA BORCS7 C10orf88 BZW2 CFAP68 BUB3 ANAPC15 CCDC7 BTBD3 BTNL8 R3HCC1L MSANTD2 RPF1 C11orf68 BTN3A2 C11orf24 CABCOCO1 TASOR2 BTD BTNL9 BTN3A3 WBP1L VSIR FUOM CFAP46 SDHAF2 LAMTOR1 TMEM273 SMCO4 BTLA IFT46 SFR1 BTN2A1 ARMH3 BTK C11orf65 PRXL2A BTN1A1 KIAA1549L BTBD7 CFAP43 ARL14EP CATSPERZ ENKUR DEPP1 BTRC BZW1 POPDC1 IFTAP BTG2 MYG1
Column: 813067.f1.pdf-18-BTBD2

Genes (64): CEP128 ATP5MJ PCNX4 GPATCH2L CLBA1 HECTD4 PARPBP RHNO1 VRTN SPACA7 SYNE3 LYLDT1 TMEM52B FAM216A KATNBL1 EMC7 TERB2 COX14 TIGAR NPAP1 CDIN1 PPP1R36 CFAP161 C14orf132 C15orf61 DTD2 CCDC169 INTS14 TICRR BBOF1 KNSTRN IFT43 SLIRP C12orf60 PRMT2IP TEX30 TEX29 C14orf93 KANSL2 HAUS4 TMEM260 EXOC3L4 SPX NOPCHAP1 C12orf57 PIANP FAM227B SPRYD7 NOXRED1 RESF1 VIPAS39 SPRING1 COA8 VCPKMT EFCAB11 DGLUCY ATG101 JKAMP TMEM263 NAA25 GON7 PROSER1 ERG28 RTRAF
Column: 813067.f1.pdf-19-C12orf12

Genes (66): C19orf18 LDLRAD4 MEIOB USB1 CBARP SMG8 CFAP20 C19orf38 SKA1 BMERB1 SLC35D4 CDIP1 MCRIP2 MIMS1 COPRS CMC2 C17orf75 BORCS6 HEATR9 C16orf78 HID1 HDIP1 FAAP100 SWSAP1 MISP MYDGF TEFM MIEN1 CTC1 MILR1 FAM174C TSR3 R3HDM4 PGBDF NCBP3 ADPRM NPRL3 MTNAP1 ENKD1 C18orf21 KNOP1 C16orf54 DNAAF8 CHMP1B MOSMO FAM222B C19orf12 OXLD1 BACC1 IL40 IZUMO4 C16orf46 CEP20 TEPSIN TIMM21 CYBC1 ARK2N TEDC2 RMC1 PAGR1 C19orf25 C19orf33 VPS9D1 HROB MFSD12 PDZD9
Column: 813067.f1.pdf-20-C16orf13

Genes (70): PERM1 MAB21L3 AXDND1 TMEM259 SPRTN C1orf162 AIRIM KXD1 MNMIP1 BABAM1 C1orf159 TCEANC2 METTL18 THEMIS2 GCSAML HENMT1 SRARP C1orf56 SMG9 PRXL2B CCDC181 CZIB REX1BD C1orf116 C1orf21 C1orf54 TRMT1L ENTREP3 CIART INAVA MROH7 ZSWIM9 MEAF6 RHEX SUCO RSRP1 WDR83OS CFAP107 GLMP LRRC71 C1GALT1C1 CPLANE2 TRIR SZRD1 C1GALT1 C1orf226 LRIF1 INKA2 ODR4 EMC10 SWT1 C1orf87 PITHD1 TIMM29 CIROZ UTP25 KPLCE TMEM234 FIRRM C1orf216 SHCBP1L SMIM12 TSACC KDF1 MCEMP1 OSCP1 C1QA CNST SMIM7 COA7
Column: 813067.f1.pdf-21-C19orf41

Genes (63): LAMP5 FAM209B RTF2 TMEM230 SLX9 SYNDIG1 GID8 C1QTNF8 C1R TANGO2 RTCB CFAP61 APMAP C2 SPATC1L C1QC PPDPF C1QTNF2 SMDT1 C2orf15 MROH8 AP5S1 GUCD1 PAXBP1 FNDC11 MAP3K7CL C1QTNF7 C20orf141 C20orf96 RAB5IF C1QTNF9 BPIFB3 CFAP410 CNBD2 SPATA31H1 NOL4L C1QL3 MRGBP CNPPD1 BPIFB4 FAM217B C1QTNF1 C1RL LDAH C1QTNF4 ACTL10 ADISSP C1S MTCL2 RTL10 CFAP298 BPIFB1 GCFC2 EPCIP GATD3 ERLEC1 C21orf91 DZANK1 C1QBP C1QTNF3 CCM2L DCAF17 C22orf39
Column: 813067.f1.pdf-22-C1QB

Genes (68): TRMT44 C5orf24 FAXDC2 C2orf69 NADK2 POC5 MACIR C4BPB DIPK2A SPTSSB TYW5 CYSTM1 SETD9 FDCSP RIMOC1 CEP15 C3orf38 C3orf52 C3AR1 CCDC174 C5 C5orf46 XXYLT1 FAM194C PRADC1 TIMMDC1 ADTRP C4B TRAPPC11 POMGNT2 SMIM29 C4orf17 TASOR AP1AR SSUH2 FANCD2OS CABS1 MAB21L4 TMA16 ERICH6 DCAF16 TMEM267 CREBRF C4orf33 COA5 CLHC1 SMIM14 ELP6 C5AR1 GASK1B TCAIM PRR30 C3orf18 MRNIP HMCES CEP19 PGCKA1 CPLANE1 ABHD18 FAM193A DCANP1 RMP64 INKA1 C5orf15 BRK1 FAM241A HAUS3 TRAPPC13
Column: 813067.f1.pdf-23-C2orf44

Genes (60): OARD1 C8orf34 VXN TTI2 C6orf141 NDUFAF6 SOFU1 SDHAF4 C8G BRAT1 C8orf33 SUGCT MLIP CCDC170 GET4 ERICH5 C6orf89 C6orf136 TMEM248 C8B CEP57L1 UQCC2 C6orf58 SMIM8 C8orf58 TRAPPC14 TBC1D32 ATAT1 CHLSN C8A NYAP1 CPED1 THEM6 DNPH1 SAMTOR YAE1 TCIM HGH1 C7orf25 TMEM242 TDRP INTS15 RRP36 GFOD1 DCPH1 CFAP206 C6orf118 TMEM243 C6orf62 CFAP69 SPACDR CCDC167 FAXC ZBED8L MALSU1 GINM1 AK9 C8orf48 C6orf15 MTURN
Column: 813067.f1.pdf-24-C6orf106

Genes (66): CARNMT1 SCAI CACNA2D3 TMEM268 CA5B CA1 CA12 CACNB3 SAPCD2 CA5A SBSPON CA6 CAB39L C9orf78 CACFD1 CACNB4 FAM219A CACNA1H MSANTD3 CA14 TPRN CABP2 PIERCE1 CAB39 BBLN PLGRKT ABITRAM CABP1 CABYR TMEM245 C9 SPMIP6 IDNK FRRS1L CACNA2D4 CACNA1C CACNA2D2 CACNA1D SPACA9 SPOUT1 CABP5 CABP4 ENTREP1 CAAP1 CACNA1A CA8 LURAP1L CACNG3 COQ8A INIP AOPEP CACNA1G AK8 CACNB2 TOR4A SPATA6L RPP25L RABL6 NMRK1 CACNA1S CABIN1 CACNG2 CACNB1 CACNG4 CA2 CACNA1E
Column: 813067.f1.pdf-25-C8orf76

Genes (69): CANT1 CALN1 CALM1 CADM3 CALB2 CAMK2G CARD9 NAXD CAPZA2 CALCOCO1 CAPNS2 CALCB DNAI7 CAMK2D CALML3 CAPN3 CALM3 CARTPT CASKIN1 CAPN6 CAPN9 CAMK2B CAPSL CALML5 CAPRIN2 CAMK1D CAMTA2 CAPN5 CADPS2 CAMK1 CALM2 CAPNS1 CAPN7 CARD10 CAND2 CARS2 CARD6 CAPN2 CARD11 CAMK1G CARS1 CAMK2N2 CASC3 CASD1 CACNG7 CACNG8 CALR CAPS CASK CAP2 CAPZB CAMTA1 CALD1 CASKIN2 CALHM2 CAPN13 CAPRIN1 CAMK2N1 CAD CALML4 CAPN8 CARD16 CAPS2 CARHSP1 CAPN1 CALU CADM1 CAMLG CACYBP
Column: 813067.f1.pdf-26-CACNG6

Genes (70): CASP7 CFAP36 VPS50 CC2D1A CBX6 CBS CBLB CATSPERB CCDC116 CBFB YJU2B CCDC120 CAV2 CCDC102A CCDC117 VMA22 CBFA2T3 CBLN3 CCAR1 CCDC18 CEP89 CBR1 CASP5 CCDC142 ZNG1B CFAP45 CBL CAV3 CAST ODAD1 CCDC126 CCDC14 CCDC102B CASZ1 CBY1 CBLL1 CATSPER1 CCDC17 CASP4 CCDC124 MCU CBR4 CBX8 CCDC15 CCBE1 CASP8AP2 CCDC121 DNAAF19 CCDC150 CASP9 CATSPER2 CASP10 CCDC125 CFAP263 CASP2 CCDC12 CAT KYAT3 CBLN4 CASR CCDC134 CFAP53 CBFA2T2 CBLC CCDC148 CBX4 DRC7 CCDC146 PRIMPOL ODAD3
Column: 813067.f1.pdf-27-CASP1

Genes (71): CCM2 CEP83 CCDC22 CCL8 CCDC47 CCL27 CCL4 CCDC74B CCNA1 CCL7 CCDC28B DRC2 CCL5 CCL24 CCDC8 NSRP1 CCL11 CCDC34 CCDC42 CCNB1 CCDC82 WASHC3 CCDC91 CCK CCDC78 CCNA2 MCUR1 CFAP184 CCL26 CCL2 CCDC92 CCDC43 YJU2 CCL16 CCDC33 CCDC6 HAUS1 CCDC86 CCDC90B COA3 CCL19 CCDC81 CCDC24 CCKBR CCL15 TMA7 CCL20 CCDC89 CCL17 CCDC93 CCL18 SPICE1 CCKAR CEP112 CCDC68 CCL28 CEP95 CCDC3 TACO1 CCDC25 EFCC1 CCDC51 CCHCR1 BICDL1 CCDC28A CCDC50 CCL25 TRMT13 CCL13 CCDC77 CCDC85B
Column: 813067.f1.pdf-28-CCDC21

Genes (70): CCR10 CCR9 CCNE1 CCNF CCNJL CCT6B CD44 CCT3 CD40 CDK20 CD2 CCNI CD200 CCNT2 CD1D CD4 CD37 CD14 CD36 CD27 CD226 CD300C CCR5 CD320 CD38 CD300LF CD164 CD3E CCNYL1 CD22 CD163L1 CD109 CCR2 CCNG2 CD300LG CCND3 CCNY CCT7 CCRL2 CCNL1 CD34 CD209 CD163 CD247 CD1E CCNH CD180 CD3D CD1C CD151 CD19 CCNL2 CCPG1 CD1A CD46 CCNO CD300A CD1B CCR1 CD276 CCNG1 CD24 CD2BP2 CD2AP CCNB3 CCR7 CCNJ CCND1 CCT8L2 CCND2
Column: 813067.f1.pdf-29-CCNB2

Genes (68): CD79B CDC25B CD82 CD81 CD86 CD68 CD52 CDC14A CD6 CDC42SE2 CDH10 CDC42BPA CD7 CD53 CDH23 CDC42 CDCA8 CDCA4 CDADC1 CDC25A CDA CD83 CD96 CDK13 CD48 CD70 CD55 CD59 CDC37L1 CDC123 CDC42BPB CDK19 CD99 CDC5L CDC45 CDH4 CDC42EP5 CDCA2 CDC40 CDCA3 CDH19 CDCP1 CDC42EP3 CD58 CDC73 CD63 CDC37 CDC42EP1 CDCA5 CD93 CD8B CDC34 CDC20 CDH3 CDH20 CD9 CDH22 CDC23 CDCA7 CDC42EP4 CDH24 CD79A CD99L2 CD72 CD74 CD84 CDH18 CDC20B
Column: 813067.f1.pdf-30-CD47

Genes (68): CEP55 CENPN CDKL3 CECR2 CDR2L CDH5 CDK6 CEND1 CDKN3 CELSR1 CDKN2B CEP120 CDON CDK5RAP1 CNTRL CENPC CDS1 CEBPB CDK7 CEBPE CENPB CDK3 CDH6 CDK10 CEACAM21 CDK4 CDYL2 CDK5RAP2 CDT1 CDKN2AIP CDK2AP1 CELSR3 CEP57 CDX4 CDYL CENPO CEBPG CDH9 CPAP CDRT4 CDK5R2 CDS2 CEACAM6 CEP350 CDKN2A CEBPA CDK8 CDKN1A CENPM CDKN2C CEP135 CDK2AP2 CEP63 CEP192 CEL CEBPZ CEP164 CEP290 CENPT CDK5 CENPA HDHD5 CEP250 CDKN1C CDKN2D CENPL CDK2 CEP170
Column: 813067.f1.pdf-31-CDH4

Genes (69): CHCHD1 CEP72 CHCHD6 CFHR2 CH25H CETN3 CEP68 CERCAM CFL2 CHCHD3 CFL1 CFP CFH CHD5 CHPT1 CHMP4C CER1 CHMP1A CEP78 CHD9 CHGB CGB7 CHD8 CHRAC1 CFD CHAD CHERP CGA CHD1L CEP70 CHMP2A CHAF1B CHM CHI3L2 CETN2 CHI3L1 CHCHD5 CETN1 CHEK1 CFLAR CGGBP1 CES3 CHD2 CFB CERK CGNL1 CETP CHKA CHD1 CHGA CHEK2 CHIA CHP2 CEP76 CES1 CHAC1 CHPF CHIC2 CHODL CHMP6 CHFR CHN2 CHD4 CFDP1 CHAC2 CES5A CEP97 CHMP7 CHD6
Column: 813067.f1.pdf-32-CEP63

Genes (65): CIDEC CHRNB2 UTP4 CKS1B CHRNA7 CKAP4 CHRNB1 CLCN5 CHST13 CKS2 CHST14 CHST11 CHSY1 CHRNA6 CHRNA10 CIITA CHST10 CLASP2 CLCN3 CHST5 CISH CHRM3 CKM CLCN4 CLDN1 CLDN11 CISD1 CLCN6 CITED4 CISD2 CIB2 CKLF CIT CIDEB CHST8 CHST1 CHRM4 CIAPIN1 CLCC1 CHST2 CLC CIAO1 CIC CHURC1 CHRM2 CIZ1 CHTF18 CHRNA5 CKB CILP2 CLCA1 CHST3 CHRNB4 CHST7 CHRND CITED1 CHRNA9 CKMT2 CLCN1 CLCN7 CKMT1A CHST4 CLCA2 CIDEA CHRNA3
Column: 813067.f1.pdf-33-CHRD

Genes (65): CLDN14 CMA1 CLDN2 CLEC10A CLK1 CLEC4A CLPS CLDN12 CLGN CLIC1 CLTCL1 CLN8 CLEC2L CLEC3B CLIP2 IFT38 CLEC4E CLRN1 CLEC4F CLEC5A CLPX CLIC6 CLUL1 CLEC4C CLDN23 CLEC11A CLEC2D CLDN3 CLIC3 CLN5 CLOCK CLIC5 CMBL CLEC3A CMIP CLPTM1L CLMN CLDN8 CLDN7 CLEC4G CLN6 CLTA CLDN5 CLEC4M CLDN6 CLTB CLK3 CLSTN2 CLDN18 CLPP CLPTM1 CLIC4 CLIP1 CLTC CLK2 CLU CLYBL CLPB CLDN15 CLNS1A CLSTN1 CLDN9 CLK4 CLEC4D CLN3
Column: 813067.f1.pdf-34-CLDN12

Genes (73): COL27A1 CNDP1 COL24A1 COG2 CNNM1 COL16A1 COL9A1 CNTD1 CERT1 CMTM5 CNOT2 COL8A2 CNOT6 COL8A1 CNKSR2 COLEC11 COL3A1 CCNP CNOT3 COL5A1 COMMD2 CNTN3 CMTM4 CNPY3 COG5 CMTM7 CNTFR CNP COL1A2 COL4A6 COL14A1 COASY CNRIP1 CNTNAP1 CNGB1 CNN3 CMYA5 CNFN CNGA4 CNGA1 COL4A4 CMTM1 CMTM3 COL12A1 COG3 CNN1 COL4A2 COL5A2 CNOT7 CNBP CNKSR1 NELFB COBLL1 CNOT8 CNR2 CMTM2 COLEC12 CNGA2 COLQ COG6 COL11A1 CNN2 CNTNAP3 CNNM4 CNOT4 COL7A1 CMPK1 COMMD10 BLOC1S4 CNTNAP2 CNIH3 COL6A3 COL4A5
Column: 813067.f1.pdf-35-CMKLR1

Genes (69): COPS7A COPG1 CPEB4 COQ10A CPEB1 COX10 CPA5 COPZ1 COPB1 COX5A COMTD1 COMMD9 COQ9 COPS2 CPE CPNE7 CPN2 MT-CO1 EMC8 COMMD7 CPA4 CPEB3 COQ6 CPNE5 COQ4 CPNE4 COX18 COX17 CORO7 CCP110 CORO1A CPA6 COX4I1 CPNE3 COPS6 CPNE2 COMMD8 CORO1B COPS4 COX6A2 CPB1 CPD COX6B1 COX6C CORO1C COX16 COPZ2 CORO2A COX7C COQ2 CPNE6 COPS7B COQ7 CORO2B COMT COPA COTL1 CPB2 CP CORT COX7A1 CPNE1 COPG2 CPA3 COPE COQ5 COPB2 COX15 CORO6
Column: 813067.f1.pdf-36-COMMD5

Genes (69): CRCT1 CREB3L1 CRYAA CPT1C CRBN CRYZL1 CPO CPS1 CRP CPZ CPNE9 CRADD CRIM1 CRYGD CRYGN CRYAB CRLF1 CSAG1 CPVL CSF1 CRTC1 CREG1 CREB3L2 CRIPT CRYL1 CRISP3 CROT CREB3L3 CPXM1 CRIP1 CPSF3 CREB3L4 CRHR1 CRH CRABP2 INTS11 CRTC3 CR2 CRKL CRYBB3 CRYGS CRYZ CRY2 CREB1 CRYBB1 CRHBP CREB5 CRK CPSF6 LUC7L3 CRYBB2 CRYBA4 CRYBA1 CRELD2 CREBBP CRABP1 CRNKL1 CPT1B CPSF4 YBX3 CRYGA CR1 CRAT CRLS1 CSAD CPSF1 CPT1A CRISPLD1 CRB1
Column: 813067.f1.pdf-37-CPNE8

Genes (69): CSMD2 CSPP1 CSTF2 CTSV CSRP1 CTSB CST9L CTSF CST5 CSHL1 CTDP1 CTDSP2 CTF1 CSNK1E CTNNA2 CTAG2 CST3 CSF3 CSNK2B CST7 CTNNBIP1 CTBS CTNNA3 CTSH CTRB1 CSNK1A1L CTSL CTH CSTB CTNNBL1 CTAG1A CSF3R CTDSP1 CSF2RA CTNND2 CSRP2 CSF2 CSF1R CTNNA1 CSPG4 CSTA CTDSPL2 CHTF8 CSRNP2 CSTF3 CTLA4 CSK CTHRC1 CTBP2 CTSA CSNK2A1 CSF2RB CSNK1G2 CSN3 CTRL CSNK1A1 CSRP3 CSMD1 CTNND1 CTR9 CTSD CSGALNACT2 CTSE CSPG5 CSNK1D CTSG CSNK1G3 CTSC CSNK2A2
Column: 813067.f1.pdf-38-CSF1

Genes (65): CYB5A CXCL1 CUL4A CXCL11 RADX DIPK2B CYBB CYB5R2 CYB5R1 CXCR3 CYB561D2 CXCL12 CUL4B CXXC4 CUX2 CXCR4 CTSS TXLNG CXCL17 FAM199X CXCL5 CWC15 CYB5D2 CTSW CUL7 CXorf51A CYB561A3 CXXC5 CUL3 PBDC1 CXCR6 CUBN CTTNBP2NL CT83 CUX1 CTSZ CX3CR1 CELF1 CXCL16 CXCL3 CUL5 CYBA CUEDC2 CYB5R3 CXCL9 CYBRD1 CUL1 CXCL13 CXCL2 EOLA2 CYB5R4 CXXC1 CYB561 TASL STEEP1 CYCS CTTNBP2 CX3CL1 CYC1 CYB5B CWF19L2 CUL9 CXCL10 CTTN CXCL14
Column: 813067.f1.pdf-39-CTSO

Genes (66): DALRD3 DAB2 CYP27B1 CYP4B1 CYP51A1 DAZAP1 CYGB CYTH2 CYP11B1 DAXX CYP2B6 CYLD CYP1B1 DAAM1 CYSLTR2 CYP2C8 CYP4Z1 DAPK2 CYP4X1 DAPK3 CYP26C1 CYP7B1 CYP2C18 CYP2D6 DACT3 DAPP1 DAGLB CYP2D7 CYP3A43 DACT1 CYFIP2 CYP2A7 DARS2 CYP7A1 CYP3A7 CYP8B1 CYP2J2 DAPK1 CYTH3 CYP39A1 CYP26B1 CYP24A1 CYP21A2 CYTH1 DARS1 TKFC CYP2F1 CYP2A6 CYP11A1 CYP4F22 CYP11B2 CYP26A1 DAD1 CYTH4 CYP19A1 CYP27C1 CYTIP CYP2R1 NSG1 CYSLTR1 DAND5 ACKR1 CYP2U1 DAG1 CYP27A1 DACH1
Column: 813067.f1.pdf-40-CYFIP1

Genes (73): DDR1 ECI1 DCPS DCK DDT DCTN2 DDX19B DCTN5 DBNDD1 DDHD1 DDOST DCP2 DDI2 DCBLD1 DBR1 DCP1A DCLK3 DDX39A DDA1 DCP1B DBNL DDO DDX28 DCHS1 DDAH1 DBNDD2 DCTD DDAH2 DDX60 DDX20 DDR2 DDX5 DCT DDX3Y DCTN4 DAZL DCDC2 DDX47 DCUN1D3 DDX56 DDX41 DCAKD DDC DBF4 DDRGK1 DDB2 DCN DDX25 DDX60L DDX10 DCX DDX4 DDX11 DCLRE1B DDX24 DCXR DDX50 DDX49 DDX55 DBI DBN1 DDX43 DCTN1 DDX1 DDX46 DDX54 DDIT4 DCLK1 DCLK2 DDX23 DCLRE1A DCTPP1 DDX52
Column: 813067.f1.pdf-41-DAZAP2

Genes (64): DENND1B DERL1 DEFB127 ESS2 DEFB106B DHRS3 DENND2A DEPDC1 DENND4B DHPS DEAF1 DHCR24 DGKI DHRS9 DEF8 DGKG DGKQ DGAT2 DHRS2 DFFA DERL2 DEGS2 DGCR2 DGKA DET1 DEFA5 DHRS4 DHFR DEDD2 DEFB132 DENND2D DHCR7 DEDD DEPDC7 DHDDS DENND4C DHRSX DECR1 DGKZ DERL3 DHDH DENND2C DGAT1 DGKD DES DHTKD1 DGCR6L DEFA3 DHX15 DEPDC1B DEPDC5 DGCR6 DEPTOR DGKE DFFB DEXI DHRS11 DEFB1 DHRS12 DENND1C DHODH DENND5A DHFR2 DEF6
Column: 813067.f1.pdf-42-DEAF1

Genes (55): DLG4 DKK3 DIRAS2 DHX29 DLG2 DLST PAMR1 DHX40 DHX57 DLGAP3 DLAT DIAPH3 DHX35 DIO3 DMXL2 DMRTC2 DHX8 DHX58 DLX5 DHX36 DLX1 DIMT1 DIRAS1 DHX9 DNAH7 DLL1 DIRAS3 SLC49A4 DLG5 DMBT1 DNAJA1 DLG1 DMWD DKK1 DMKN DISP1 DIABLO DKC1 DLGAP2 DIDO1 DIAPH2 DNAH17 DHX38 DICER1 DLK2 DIS3L DIS3L2 DIS3 DLGAP4 DIAPH1 DHX30 DLL4 DHX32 DKKL1 DMXL1
Column: 813067.f1.pdf-43-DHX16

Genes (68): DNAJB12 DNAJC5G DPP10 DNLZ DNAJC8 DNASE2 DNAJC1 DNM1L DOCK5 DNAJC22 DNAJC18 DNAJC27 DNAJB9 MUCL3 DOCK9 DNAJA4 DNTTIP1 DNAJC10 DNAH12 DPEP3 DXO DNAJC14 DNTTIP2 DNAJC24 DNASE2B DNAJB5 DOCK4 DNTT DNASE1L3 DOLPP1 DPF2 DOHH DPM2 DNAJC4 DPM3 DNAJC19 DPP3 DNMT3L DOT1L DOP1B DOC2A DPH2 DOK3 DNAJC12 DOK5 DNMT3B DNAJC28 DNALI1 DNAJC11 DOK2 DPEP2 DNAJC6 DNAJC21 DPAGT1 DOK6 DOCK10 DNAJB1 DOCK1 DNAL4 DOCK6 DNAJB11 DNAJC5B DNAJB14 DNASE1 DNHD1 DNM2 DNAJB2 DNPEP
Column: 813067.f1.pdf-44-DNAJA2

Genes (65): DTWD2 DRG1 DPP8 DSCAM DUS1L DSEL DPP9 DUSP19 DYNC1I1 DPP7 DUS4L DRAP1 DSC2 DSG2 DUSP4 DUOXA2 DSN1 DRG2 DRP2 VPS26C DUSP14 DSP DUX3 DPPA4 DUSP26 DTYMK DRAM1 DTNB DUSP22 DPYSL2 DPYSL5 DRD4 DUS3L DUSP7 DVL3 DR1 DUSP3 DTD1 DTX3 DRD3 DYNC1I2 DUSP11 DSTYK DUSP15 DVL1 DUSP9 DUSP5 DUSP2 DUX4 DST DUX1 DTX2 DSTN DVL2 CTDNEP1 DSPP DRD2 DSC1 DUS2 DSCAML1 DPYSL3 DRGX DTWD1 DPT DUSP12
Column: 813067.f1.pdf-45-DPP6

Genes (66): ECEL1 DYRK1B ECE2 EGFR EGFL6 DYSF DYRK2 EDIL3 EFNA2 EBF2 ECSCR ECHDC2 ECM1 EDC4 EFNA4 DYNLRB2 EAF2 EFNB3 EFNA1 EEA1 EARS2 ECM2 EFCAB6 DYRK3 CLXN EGFL7 DNAAF4 ECHS1 EAPP EBF1 EFHC1 DYRK1A ECH1 EFHD2 EFHC2 EEPD1 EDARADD EGF EEF2K DRC8 EFEMP2 DYNLL2 EDNRA EDEM3 EDEM1 EDA MICU2 EDN3 EGLN1 DYNC2LI1 EEFSEC EDA2R ECD DYNC2H1 DYRK4 ECE1 EBNA1BP2 DZIP3 EFNA3 DZIP1 DYNLT3 EDEM2 EDN2 EAF1 EEF1D EFHD1
Column: 813067.f1.pdf-46-DYNC1LI1

Genes (71): EMD EHMT1 EIF1AY EIF3G EHBP1L1 ELP3 ELL2 ELANE AGO3 EIF4E2 EIF2S1 EID1 EIF2AK3 EHBP1 ELL EIF3C EIF2A CELA2A ELMOD3 ELMO3 EID2 EIF3A ELFN2 ELMO1 ELOVL4 EMB EHD4 ADGRL4 EIF4G2 ELMOD2 ELP2 ELAC1 EIF1AX EIF2B1 EHD3 EIF4B EIF2B3 ELOVL5 ELN ELOVL6 EIF1 ELOF1 ELSPBP1 ELP4 EIF4G3 EHMT2 ELAVL3 EIF6 EIF1AD EID2B ELAVL1 EGR4 EHD2 CELA1 EIF3F EIF5B EIF2AK4 EIF4A1 EHHADH EIF3M AGO4 EIF4G1 EIF3J EHD1 ELOVL2 EIF4EBP1 AGO2 ELAVL2 EIF5A ELAVL4 ELOVL1
Column: 813067.f1.pdf-47-EGLN3

Genes (70): EPHA2 EPGN EPHA8 EMX2 EML1 DMTN ENO1 EPHA4 EPB41L3 ENPP3 EOMES EPS15L1 EPHA3 EPB41L4A ENPP1 EML4 EPO ENY2 EMP3 ADGRE2 EPN2 ENPP4 EPB41L5 ENTPD7 EPHA1 EPS8L1 EPM2A EMP2 EN1 ENOX1 EN2 EPB41L2 EPS8 ENAH EPB41L1 EPM2AIP1 EPHX1 ENDOG ENTHD1 EPHB4 EPB41L4B ENTPD6 ENTPD4 EPHB6 ENTPD5 ENO3 EPN1 EPS8L2 ENG ENTPD1 EMILIN1 EPHB3 ENPP5 EPHA6 EPHB2 EPHB1 EMX1 EML3 EPDR1 EMILIN3 ENOSF1 EPN3 EMILIN2 ADGRE1 EPAS1 ENTPD8 EP400 ENC1 ENTPD3 EPHX2
Column: 813067.f1.pdf-48-EMG1

Genes (70): ERCC6 EXOSC6 EXTL3 ERAP1 ETNK1 EXOC6 ERGIC3 ESF1 EVX1 ETFDH EXOC3L1 ETV5 EVPL EVI2A ERBB3 ERRFI1 EXOC8 EYA2 ERLIN1 ERCC5 ERP29 EXPH5 ESAM ETAA1 EVI2B EXOC5 ERO1B EPS8L3 EXT1 ERBB2 ETFA EXOSC3 ERCC4 EPSTI1 EXOSC2 EXOC4 EVC EXOC7 EVC2 ESD ETF1 EXTL2 ERBB4 ETHE1 EXOSC5 EXOC2 ERBIN ERN1 AHSP ERH ESPL1 EXOSC10 EXOC3L2 ERI2 EVL EYA1 EVI5L EXOG ERMP1 EXOSC9 EXOC3 EVI5 EWSR1 ETFB EXTL1 ERCC8 EXOC1 ERCC1 ERCC2 EXOSC4
Column: 813067.f1.pdf-49-EPS8L2

Genes (72): FA2H FAM13A F2R MZT2B EZH1 PCED1A PABIR3 FAM114A1 F13A1 VCF1 FAM107B PABIR1 RTL8A F5 FAHD1 FAM135A FAM107A F7 FAHD2A FAF1 HYCC1 F9 AMER1 FAAH F8 METTL21A EEIG1 TCAF2 RETREG1 FADS3 F11 F12 TCAF1 PABIR2 F10 F2 FABP6 TIMCC NIBAN1 ABHD17A FAM114A2 RETREG2 FABP9 FAM120B RTL8C VCF2 FABP2 UBALD1 FABP1 EZH2 FAAH2 F13B EZR FAM110A FAM110B FAM131A EYA4 F2RL3 FCMR FAM133A PCED1B SIRAL1 RETREG3 ABHD17B FAM111A FADS2 NIBAN2 FABP7 F3 ABHD17C F8A1 FABP5
Column: 813067.f1.pdf-50-EYA3

Genes (75): FAM181A NALF2 BRINP3 FAM174B FAM20A ATPSCKMT MTFR1L TLCD3B CALHM4 ESYT2 RIPOR1 CCNQ FAM151A CYRIB SMIM11 ABRAXAS1 FAM20B PIEZO2 GARIN5B RIPOR2 FAM76B CYRIA COX20 NXPE3 BOD1L2 FAM3D GARIN4 TOGARAM1 FAM3A PIMREG NXPE1 MINDY1 ZC2HC1A FAM178B FAM47B FAM43A SAXO1 FAM177A1 TENT5B FAM184A FAM171A1 FAM162B GARIN1B FAM162A FAM53C FAM3B SINHCAF FAM50B TENT5C CALHM6 SHLD2 FAM156A BOD1L1 FAM20C FAM167B ARB2A FAM186B FAM53B FAM50A HAUS6 GAREM1 BRINP2 FAM161B SLF2 MIGA2 FAM81A FAM32A ESYT1 TAFA5 PIEZO1 TLCD3A DENND10 SUPT20HL2 FAM174A TMEM255B
Column: 813067.f1.pdf-51-FAM13B1

Genes (71): FASLG FAM89B FBXL18 FBXO4 FBXO40 FBLN2 FBXO22 KDM2A FBXO3 FANCD2 RMDN2 CIAO2B FBXO16 FBXL14 CIAO2A FBN1 FANCC FAM8A1 FBXO21 FBXO25 FBXO30 FBXO34 CIBAR1 FANCF FBXL13 FBXO32 SACK1F FARS2 FASTKD1 FBXL4 FBLN1 FBP1 FBXL5 FANCA SACK1G FBXO27 FASN FANCE FASTK FBL FAM90A1 FBXO24 FBXO36 FASTKD5 FASTKD2 FBXL3 FARP2 RMDN1 FBXO11 LRATD2 TSLIG3C FBXO39 FBXL2 FAP FBXO15 RMDN3 FASTKD3 FBXO31 FAT1 FBLIM1 FAT4 FBXL6 FBXL8 FANK1 FANCL FAU SACK1D FBXL7 FBXO38 FARSA FBH1
Column: 813067.f1.pdf-52-FAM81B

Genes (68): FGF10 FBXO7 FGF3 FCF1 FFAR1 FERMT3 FBXO9 FEZF1 FGF2 FEM1B FDPS FEM1C FGF16 FERD3L FCN3 FBXW5 FER FEZF2 FGF23 FBXW4 FDX1 FCGR2B FGFBP1 FCER1G CEP43 FGFBP3 FDFT1 FGF22 FCGR2A FBXW9 FCGR1A FGB FECH FCRL3 FGF9 FBXW8 FES FCGRT FCRLA FBXO6 FGFR2 FCRL2 FEN1 FGF19 FCRLB FCRL5 FCER2 FEZ1 FGFBP2 FETUB FCRL4 FGD2 FGF14 FEM1A FBXW11 FGFR3 FDX2 FGF7 FCGR3A FGF12 FFAR3 FGF21 FERMT1 FGD6 FCN1 FCAR FGFR1 FCGBP
Column: 813067.f1.pdf-53-FBXO42

Paper: PMC3930188 (part 1 of 3)
